Source: Rummagene, which extracts columns of genes from supplementary tables. Genes are given as human symbols even where the study used another organism, and not in the table's order.

Genes (27): ALCAM, CD151, CD164, CD34, CD36, CD3G, CD53, CD68, CD79A, CD8A, CDH11, CDH3, CDH5, ITGA1, ITGA2, ITGA8, ITGAL, ITGAV, ITGB3, ITGB4, ITGB5, PCDH1, PECAM1, SDC2, SDC4, SELE, VCAM1
Column: 1471-2407-6-195.nxml--Unnamed_1
Caption: metastatic tissue, and prostate cancer tissue vs. metastatic tissue. Discrimination among the selected genes [**3**]  Secondary data analysis and DNA micro arrays. Secondary data analysis was performed on data published by Dhanasekaran et al. [19] to identify adhesion molecules the expression that are altered during prostate cancer progression. Comparisons were made between normal (norm) tissue/benign prostate hyperplasia (BPH) and cancer (CaP) and metastasis (Met). The normalized mean and standard deviation values were evaluated for significance with Instat 4.0 (GraphPAD software) using one-way analysis of variance (ANOVA) are presented, with the level of significance set at p < 0.05 (*). To determine which of the genes are responsive to CXCL12, RNA was analyzed from CXCL12 treated LNCaP and LNCaP C4-2B cells (200 ng/ml, 2 hours) were compared against non-treated cells by DNA micro array using the Human genome U133 gene chips (Affymetrix Corp. Santa Clara, CA). Later, fold change values were determined using DNA-Chip (dChip version 1.1) [26]Gene SymbolALCAMCDH11CDH3CDH5CD3GCD8ACD34CD36CD53CD68CD79ACD151CD164EMAP1ITGA1ITGA2ITGB3ITGB4ITGB5ITGA8ITGAVITGALPCDH1PECAM1SELESDC2SDC4VCAM1

Paper: PMC1557671
